Paper: PMC9422020 (part 1 of 2)
Gene lists read by software from the paper's tables and supplementary files (Rummagene). Names were converted to human gene symbols, whatever the organism studied; row order is not kept.

Column: JHA2-3-804-s003.xlsx-data_2-Unnamed_3
Caption: We investigated the transcriptional expression of **1**  Supporting information  Click here for additional data file
Genes (654): ABCB1, ACOXL, ACTG1, ACTR3B, ADGRB3, ADPGK, AFF4, AGPS, AIMP1, AK2, AK3, AKAP12, AKAP13, AKR7A2, AKT1S1, ALDOC, ALG2, ALKBH1, ALKBH8, ALYREF, ANAPC11, ANKRD27, ANKRD7, ANXA6, AQR, ARFGAP2, ARG2, ARL16, ARPC5L, ASB7, ATAD5, ATF4, ATM, ATP23, ATP5F1C, ATP5MC1, ATP6V0E1, ATP6V1C1, AUH, AXIN2, AZIN1, B3GALNT1, B3GLCT, B3GNT5, BAG4, BAZ2B, BBS7, BCL2, BIRC5, BLTP3B, BRF2, BTG3, BUD13, C11orf68, C21orf91, C5orf24, CADM2, CADM4, CADPS, CAMK1D, CAPRIN1, CASP4, CBFA2T3, CBR4, CBX5, CCDC102A, CCDC138, CCDC152, CCDC25, CCDC32, CCDC34, CCDC69, CCDC80, CCL1, CCND1, CCND2, CCNT2, CD109, CD28, CD52, CDADC1, CDC25C, CDC7, CDCA2, CDCA3, CDCA7L, CDK1, CELF4, CENPF, CENPM, CENPU, CEP112, CEP128, CEP55, CETN2, CFHR4, CHD7, CHST14, CIBAR1, CKAP2, CKS1B, CLCN5, CLIC6, CLK4, CLVS1, CMPK2, CMTR1, CNNM3, COL25A1, COQ9, CRACR2B, CRBN, CREBRF, CREBZF, CRTC3, CRYBG3, CSE1L, CSNK1A1, CT55, CTDSPL, CTHRC1, CTPS2, CTSV, CWF19L2, CXXC5, CYP2E1, CYRIA, CYRIB, DAB2IP, DCAF5, DDX17, DDX24, DENND4A, DENR, DEPDC1, DET1, DHX30, DIDO1, DIP2A, DMXL1, DMXL2, DNMT3B, DOK5, DOLK, DOP1B, DPYSL4, DTYMK, DUSP22, DYNC1LI2, DYNLT1, DYNLT3, DZANK1, E2F3, EAF2, EBNA1BP2, EBP, EEF1D, EHBP1L1, EIF1AX, EIF4EBP2, EIF5A2, EME2, ENY2, EPB41L4A, EPB41L4B, EPC2, EPX, ERAP1, ERI1, ESD, EXOSC8, FA2H, FAM120B, FAM168A, FAM76A, FBXL6, FBXO34, FBXO38, FBXW7, FEM1B, FHIP1B, FMO5, FMR1NB, FNBP1, FOXP1, FUNDC1, FYRD1, GAB2, GANAB, GBP3, GET1, GFOD1, GGH, GINS4, GLRB, GMFB, GMPR, GPBP1, GPC6, GPN3, GREB1, GSPT1, GSR, GTF2H1, GTSE1, GUF1, H1-2, H1-6, H2AC13, H2AC14, H2AC15, H2AC6, H2AC8, H2AZ1, H2BC21, H2BC5, H3C10, H4C5, HAGH, HAPSTR1, HEPACAM2, HERC6, HES6, HHIP, HLA-DQB1, HMGB1, HNRNPD, HNRNPR, HOMER3, HYCC1, HYKK, ICA1L, ICE1, IDUA, IFIT5, IFITM1, IFT172, IFT52, IFT80, IGF2BP3, IGIP, IGSF22, IL1R2, IL6ST, ILDR2, IMP3, IPO5, IRF3, IRF4, IRF7, IRF9, ITGB3BP, ITM2C, JADE2, JAK2, JPT1, KANK1, KCTD21, KDM2A, KDM3B, KDM5B, KICS2, KIF2C, KIF9, KLHL18, KLHL6, KLHL7, KMT2A, KMT2B, KMT5B, LAGE3, LAMTOR3, LAT, LCMT2, LCORL, LDB1, LEO1, LHX8, LIFR, LILRB2, LINS1, LIPJ, LRIF1, LRRC10B, LRRK1, LRRN4, LSM3, LSM5, LTB4R, LTK, MAD2L1, MAGEB1, MAN1B1, MAP2K6, MAP9, MBD5, MBP, MCAM, MCM4, ME1, MED28, MEF2A, METTL16, METTL27, METTL6, MFAP3L, MFSD1, MGAT1, MGAT4A, MGAT5, MIA3, MICA, MIF4GD, MILR1, MITF, MKI67, MLF1, MLLT11, MLLT3, MMAB, MOB3C, MOCS2, MOXD1, MRPL19, MRPS16, MRPS23, MSANTD2, MTF2, MTFR2, MTMR6, MTX3, MX1, MYNN, NAIP, NAP1L1, NAPB, NBDY, NCAPG2, NCAPH, NDC1, NDE1, NDST2, NDUFA11, NDUFAF8, NEK1, NEK2, NFAT5, NHSL1, NIPA1, NKX1-1, NME5, NME7, NMI, NOL4, NOP53, NPAT, NPRL2, NR2C1, NSL1, NSMCE3, NUDT1, NUDT5, NUP58, NUP98, OAS1, OCIAD1, OGFRL1, OSER1, PABPC1L, PALS1, PAM, PAQR3, PARP12, PARP14, PARP8, PARPBP, PBK, PCDHGA8, PCIF1, PCM1, PCNX1, PDE3A, PDE3B, PDZD8, PEBP1, PEX2, PGAP1, PHF21A, PHF23, PHLDA1, PHYKPL, PIAS1, PIGK, PIK3C2A, PIP5K1C, PKIA, PKP4, PLCG2, PLCXD1, PLK3, PLPP6, POC1A, POF1B, POGZ, POLA1, POLR2K, POP5, PPFIBP2, PPIP5K1, PPP2R3A, PPP4R3B, PRDX2, PRG3, PRIM1, PRIM2, PRKCD, PRR11, PRR15L, PRRC2B, PTPRK, PURA, PVALB, PWWP2A, PXMP2, RAB2B, RACGAP1, RAD51C, RAP1A, RAPGEF2, RAPGEF6, RASA2, RASGEF1A, RBM4B, RDH10, RFC2, RFC3, RFC4, RFXAP, RHBDF2, RIC1, RIC3, RICTOR, RIGI, RIPOR2, RITA1, RLIG1, RLN2, RMC1, RMDN1, RMDN3, RNF103, RNF111, RNF149, RNF169, RNFT2, RNMT, RNPC3, RORA, RPL39L, RPN2, RPP30, RPUSD2, RPUSD4, RRAGA, RRAGD, RSAD2, RSF1, RSRC1, RSU1, RTF1, SAMD3, SAP30L, SAXO6, SCAPER, SCFD2, SCP2, SDK2, SELENOH, SEMA4F, SEPHS1, SERPINH1, SETX, SFR1, SFRP2, SH2D3C, SH3BGRL2, SH3KBP1, SHOX2, SIK3, SIN3A, SIPA1L1, SIX2, SKIL, SLC25A32, SLC27A5, SLC2A8, SLC30A4, SLC35B4, SLC44A2, SLC6A16, SLC8A1, SLFN5, SNAI2, SNAPC3, SNRPN, SNX1, SNX19, SOCS4, SOS1, SOX6, SP100, SP110, SP140, SPATS2, SPG11, SPP1, SPRING1, SPRY1, SPRYD7, SQOR, SRPK2, SS18, SSBP2, STARD5, STAT2, STK17B, STMP1, STRA6, STRBP, STXBP5L, SUMO2, SUMO4, SURF1, SUSD6, SWAP70, SWI5, SYF2, TAF1D, TAF7, TAF9B, TBC1D1, TBC1D2B, TBP, TCIRG1, TDRD3, TDRD7, TEX14, TEX30, TEX9, THG1L, THOC7, TJP2, TK2, TM2D3, TM9SF3, TMEM106C, TMEM107, TMEM14A, TMEM160, TMEM161B, TMEM182, TMEM254, TMEM263, TMEM70, TMEM80, TMEM87A, TMF1, TMX4, TOMM34, TRAF6, TRAM1L1, TRANK1, TRIM21, TRIM22, TRIM37, TRIM52, TRIM56, TRIM69, TRIOBP, TRIP12, TRMO, TRNAU1AP, TROAP, TSTD1, TTBK2, TTC14, TTC23, TTC7B, TUBA1B, TUBA1C, TUG1, TUT7, TXK, TXNDC15, UBA7, UBE2C, UBE2D3, UBE2N, UBL3, UGT1A1, UGT8, UHRF2, UNK, USP3, USP30, USP47, USP49, UTP20, UTRN, VCP, VCPIP1, VPS18, VPS51, VTI1B, WASF3, WDR73, XAF1, YBX3, YEATS4, ZBED1, ZBED5, ZBED8, ZCCHC17, ZCRB1, ZDHHC21, ZEB1, ZFP30, ZFP62, ZFTA, ZMAT1, ZNF134, ZNF195, ZNF211, ZNF224, ZNF236, ZNF239, ZNF24, ZNF264, ZNF296, ZNF302, ZNF304, ZNF416, ZNF419, ZNF43, ZNF518B, ZNF550, ZNF568, ZNF569, ZNF776, ZNF782, ZNF79, ZNF805, ZNF829, ZNF93

Column: JHA2-3-804-s003.xlsx-data_3-supplementary_data_3
Caption: We investigated the transcriptional expression of **1**  Supporting information  Click here for additional data file
Genes (1605): A2M, A4GALT, AARS1, ABCA2, ABCA9, ABCB1, ABCB9, ABCC3, ABCD2, ABHD12, ABHD14A-ACY1, ABI3, ABLIM3, ABRAXAS1, ABTB2, ACHE, ACKR3, ACKR4, ACP3, ACP5, ACSF2, ACSL1, ACTA2, ACTG1, ACTN1, ACTR5, ACVR2B, ACVRL1, ADAM10, ADAM11, ADAM8, ADAM9, ADAMTS1, ADAMTS15, ADAMTS17, ADAMTS2, ADAP1, ADCY1, ADD2, ADGRB3, ADGRE1, ADGRE2, ADGRG3, ADGRG5, ADM2, ADSS1, AFAP1, AFAP1L1, AFF2, AGBL5, AHR, AHSP, AIF1, AKR1B1, AKT1, AKT3, ALAS2, ALDH1A1, ALDH1A3, ALDH3B1, ALDH5A1, ALDOB, ALG1L2, ALPL, AMDHD2, AMOT, AMPD1, AMT, AMY1C, ANG, ANGPTL1, ANGPTL2, ANKFN1, ANKHD1-EIF4EBP3, ANKRD23, ANKRD24, ANKRD26, ANKRD29, ANKRD36B, ANOS1, ANPEP, ANXA1, ANXA2, ANXA2R, ANXA9, AOC1, APBA1, APBA2, APBB2, APOBEC3A, APOBEC3B, APOBEC3H, APOBR, APOC1, APOE, AQP3, AQP9, ARAP3, ARHGAP10, ARHGAP21, ARHGAP26, ARHGAP5, ARHGEF17, ARHGEF6, ARID5A, ARL4D, ARL5B, ARMC2, ARMCX6, ARNT2, ARRB1, ARRDC2, ARRDC3, ARSD, ARTN, ARX, ASAP2, ASB13, ASCL1, ASXL3, ATF3, ATG4A, ATMIN, ATP1B1, ATP2B1, ATP2C2, ATP5MJ, ATP6V0D1, ATP6V1C2, ATRNL1, AUTS2, AXIN2, AXL, B3GNT7, B4GALNT1, B4GALNT3, B4GALT1, BACE2, BAG5, BAIAP2, BAIAP3, BAMBI, BARX2, BATF, BATF2, BATF3, BCAM, BCAR3, BCL7A, BEND6, BEND7, BEST1, BIVM, BIVM-ERCC5, BLTP3B, BLVRA, BMPER, BNC2, BRD8, BRI3BP, BST1, BTBD19, BTC, BTG1, BTNL2, BUB3, C11orf21, C12orf75, C16orf54, C1QA, C1QB, C1QBP, C1QC, C1orf162, C2, C20orf204, C2CD4D, C3, C3AR1, C3orf52, C4BPB, C5AR1, CA1, CA2, CA8, CACNA1B, CACNA1C, CACNG6, CALCB, CALHM6, CALM1, CALR, CAMK1, CAPG, CAPN7, CARD6, CARD9, CASP7, CAVIN1, CAVIN4, CCDC136, CCDC144A, CCDC180, CCDC181, CCDC85B, CCDC9B, CCHCR1, CCL2, CCL25, CCL8, CCN2, CCND1, CCNE2, CCNK, CCR5, CD101, CD109, CD14, CD163, CD163L1, CD177, CD200R1, CD300E, CD300LF, CD36, CD3E, CD4, CD40, CD46, CD5L, CD69, CD72, CD79A, CD80, CD81, CD82, CD8B, CD93, CD96, CD99, CDA, CDC42EP1, CDC42EP2, CDH2, CDH4, CDHR1, CDK5R1, CDK6, CDKN2B, CDKN2C, CDYL2, CEBPD, CELSR2, CENPT, CEP128, CEP43, CEP68, CEP83, CERK, CES1, CETP, CFAP36, CFAP44, CFAP57, CFAP70, CFAP96, CFH, CFP, CGN, CHAD, CHADL, CHCHD7, CHD7, CHML, CHMP1B, CHODL, CHRNA1, CHST10, CHST13, CIP2A, CITED2, CKB, CKMT1B, CLCN5, CLDN7, CLDND1, CLEC12A, CLEC4E, CLEC7A, CLIP2, CLIP4, CLNS1A, CLU, CMC2, CMIP, CMKLR1, CMTM2, CMTM3, CMTM8, CNIH2, CNR1, COA8, COL14A1, COL19A1, COL1A1, COL24A1, COL3A1, COL4A6, COL5A1, COL6A2, COL6A3, COL9A2, COLEC12, COPS8, CORO7, COTL1, COXFA4L2, CPAMD8, CPM, CPNE2, CPVL, CR1, CRB3, CREB5, CRIP1, CRIP2, CRISP3, CRISPLD2, CRYBB1, CRYBG1, CRYBG3, CSF1, CSF1R, CSF2RA, CSF2RB, CSF3R, CSNK1G3, CSPG5, CSTA, CTBP2, CTDSPL, CTHRC1, CTNND1, CTSB, CTSF, CTSH, CTTNBP2NL, CUBN, CUL9, CUZD1, CX3CR1, CXADR, CXCL1, CXCL10, CXCL12, CXCL9, CXCR1, CXCR2, CXCR3, CXCR5, CYB5R5, CYBRD1, CYGB, CYP1B1, CYP27A1, CYP2C8, CYP4F3, CYRIB, DAAM2, DAB2, DACT1, DAP, DDIT3, DDIT4, DDT, DENND2C, DENND6B, DEPP1, DEPTOR, DERL2, DGAT2, DGKD, DGKH, DGKI, DHRS13, DHRS2, DHRS3, DHRS7, DIP2C, DISC1, DLEC1, DMKN, DMTN, DNAAF1, DNAAF2, DNAAF9, DNAJA4, DNAJB11, DNAJB5, DNAJB9, DNAJC12, DNPH1, DOCK1, DOCK10, DOCK5, DOK1, DOK2, DOP1B, DPCD, DPEP3, DPF3, DPP7, DPYSL2, DQX1, DSC2, DSE, DTNA, DTX4, DUSP1, DUSP10, DYNC2H1, DYRK2, DYSF, EBI3, EDA, EDIL3, EEF1G, EEF2KMT, EFCAB12, EFCAB6, EFHC1, EFNA1, EFNB2, EGR2, EGR3, EIF2D, EIF2S3, EIF3L, EIF4A3, EIF4B, EIF5, ELF3, ELFN2, EMILIN1, EMILIN2, EMP1, EMP2, EMP3, ENO2, ENO3, ENPP2, ENTPD3, ENTREP1, EPB41L2, EPB41L3, EPB41L4B, EPCAM, EPHA5, EPHB2, EPHB6, EPHX2, EPS8L1, EREG, ERG28, ERH, ERO1B, ESRP2, ETS2, ETV1, ETV7, EYA4, F2R, F2RL1, FABP3, FABP4, FADS3, FAM161A, FAM174B, FAM177A1, FAM184A, FAM20B, FAM20C, FAM222A, FAM47E-STBD1, FAM90A1, FANCD2, FAS, FBN1, FBN2, FBP1, FBXL16, FBXL4, FBXO25, FBXO5, FCAR, FCER1G, FCGR1A, FCGR2A, FCGR3A, FCGR3B, FCN1, FCRL2, FCRL4, FEZF1, FFAR2, FGD6, FGF13, FGFR3, FGL2, FGR, FHL2, FIBIN, FILIP1L, FLNB, FLT3, FLVCR2, FMNL3, FNBP1, FNDC11, FNDC3B, FNIP2, FOLR2, FOSL1, FOXD4, FOXD4L1, FOXO3B, FPR1, FPR2, FRAS1, FRMD4B, FSBP, FSCN1, FST, FSTL5, FTH1, FURIN, FUT1, FUT6, FYB1, FYN, FZD1, FZD2, G0S2, GAB2, GABARAPL1, GABBR1, GADD45B, GADD45G, GAL3ST4, GALNT13, GALNT4, GAPT, GARIN2, GAS1, GASK1B, GATD1, GBP4, GBP5, GCC2, GCN1, GFRA2, GGH, GGT7, GIMAP1, GIMAP4, GIMAP5, GIMAP6, GIMAP7, GK5, GLCCI1, GLDC, GLMP, GLT1D1, GM2A, GNA15, GNAL, GNAZ, GNG2, GNGT2, GOLGA8O, GOLGA8Q, GOLM1, GP9, GPAT3, GPATCH11, GPCPD1, GPD1L, GPLD1, GPM6B, GPNMB, GPR137B, GPR146, GPR15, GPR153, GPR160, GPR173, GPR183, GPR25, GPR34, GPR37, GPR61, GPR63, GPRIN1, GPT2, GPX3, GPX7, GREB1, GRIA3, GRIK4, GRIK5, GRIN2B, GRM4, GRN, GSKIP, GSN, GTF2IRD1, GUCY1A1, GUCY1B1, GUCY2D, GYPA, GZMB, GZMH, H2AC6, H2BC21, HAGHL, HBA1, HBA2, HBB, HBE1, HBG2, HBM, HCAR2, HCK, HCN2, HCST, HEMK1, HERPUD1, HEXIM1, HEY1, HHIPL2, HID1, HIGD2A, HK3, HLA-DMB, HLA-DOA, HLA-DOB, HLA-DPB1, HLA-DQA2, HMGA1, HMGN5, HMOX1, HNMT, HOXB2, HP, HRH1, HRH2, HS2ST1, HSD11B1, HSP90AA1, HSP90B1, HSPA13, HSPA1B, HSPA4L, HSPA5, HSPB1, HTR2C, HTR4, HYKK, IBTK, ICAM4, ICAM5, ID1, ID2, IDH1, IER3, IFFO2, IFI27L2, IFI35, IFIT1, IFIT2, IFIT5, IFRD1, IFT140, IFT172, IFT70A, IFT80, IGSF6, IGSF9, IL13RA1, IL18, IL18RAP, IL1B, IL1R1, IL1RAP, IL21R, IL32, IL3RA, IL4R, IL6, ILDR2, INHBE, INPP4B, INSIG2, IPCEF1, IPO11, IQCB1, IQCC, IQCN, IQGAP2, IQSEC3, IRAG2, IRAK1BP1, IRF6, IRF8, ISOC1, ITGAM, ITGAX, ITGB1BP2, ITGB2, ITGB4, ITGB7, ITGBL1, ITPK1, ITPRIPL1, JAG1, JAG2, JAKMIP2, JAM3, JAML, JDP2, JMJD4, JRKL, JSRP1, JUNB, KAT7, KAZN, KCND3, KCNE3, KCNIP2, KCNJ10, KCNJ11, KCNJ15, KCNJ2, KCNJ5, KCNK13, KCNMA1, KCNMB2, KCNQ3, KCTD12, KCTD14, KIAA0513, KIAA1958, KIF13A, KIF5C, KIRREL1, KIT, KLF2, KLF4, KLHL13, KLHL15, KLHL42, KLHL5, KLHL6, KPNA2, KPNA5, KREMEN1, KY, KYNU, LAIR1, LAMA2, LAMP5, LARGE2, LARP1B, LAT2, LCP2, LEF1, LFNG, LGALS1, LGALS3BP, LGALS9, LGMN, LHX4, LIG3, LILRA1, LILRA2, LILRA5, LILRA6, LILRB2, LILRB3, LILRB4, LILRB5, LIMCH1, LIMS2, LIPG, LMNB1, LMO2, LMO3, LMTK1, LOC124903372, LONRF3, LOXL3, LPAR1, LPAR5, LPCAT2, LRIG1, LRP2, LRP3, LRRC24, LRRC25, LRRC32, LRRC4C, LRRC59, LRRC7, LRRC70, LSAMP, LSR, LST1, LTA4H, LTB, LTBP1, LTBP3, LYL1, LYPLAL1, LYSMD3, LYZ, MACROD2, MAF, MAFB, MAGEA3, MAGEA6, MAGI2, MALRD1, MAMDC2, MAML3, MAMLD1, MANF, MAP1A, MAP1B, MAP1LC3B, MAP3K8, MAP9, MAPK12, MAPK8, MAPKBP1, MAPRE2, MARCHF11, MARCO, MATCAP2, MBOAT2, MCCC1, MCEMP1, MCL1, MCPH1, MCTP1, MDN1, ME1, MEAK7, MED6, MEFV, MEGF6, MEST, METRN, METRNL, METTL27, MEX3A, MGAM, MGAT2, MGAT3, MGAT5, MIA2, MIA3, MICAL2, MINDY3, MITF, MLANA, MLH1, MLLT3, MMP19, MMP25, MMP9, MNDA, MOB3B, MOCOS, MON1B, MPC1, MPHOSPH9, MRC2, MROH1, MROH2A, MRPL41, MRTFB, MS4A1, MS4A14, MS4A4A, MS4A6A, MS4A7, MSH5, MSL3, MSR1, MST1R, MSTN, MT1E, MT1F, MT1X, MT2A, MTMR6, MUL1, MXI1, MYB, MYBPC3, MYCL, MYEOV, MYF6, MYH10, MYH11, MYH15, MYL4, MYL9, MYLIP, MYO10, MYO1F, MYO1G, MYO7A, MYO9B, MYOM2, MYRIP, N4BP1, NBEA, NBPF20, NCAM1, NCKAP1, NCKAP5, NCR3LG1, NDRG2, NDUFAF3, NECTIN1, NECTIN2, NEDD8-MDP1, NEDD9, NEK6, NES, NEURL1, NFAM1, NFE2, NFE2L3, NFIA, NFIB, NHERF2, NICN1, NID1, NIN, NKTR, NLRC3, NLRP12, NLRP3, NLRP6, NME4, NME5, NOCT, NOP53, NOPCHAP1, NOTCH3, NPAS3, NPDC1, NPIPA5, NR5A2, NR6A1, NRIP1, NRN1, NRP1, NRP2, NRXN1, NSD2, NTRK1, NTRK3, NUAK1, NUAK2, NUDT11, NUMB, NUP88, NXF3, NXPE3, NXPH4, NYNRIN, OASL, OBSCN, OBSL1, OLA1, OLFML2B, OPTN, OR13A1, OSBPL10, OSBPL5, OSBPL6, OSCAR, OSGIN1, OTUD7A, OXCT1, P2RY1, P2RY12, P2RY13, P2RY2, P2RY8, P4HTM, PABPN1L, PADI2, PADI4, PALS2, PAQR8, PARP15, PARVG, PASK, PAX5, PAXX, PBX1, PCDH1, PCDHB15, PCDHB4, PCDHGA12, PCDHGA2, PCDHGA9, PCK2, PCOLCE, PCSK1N, PCSK5, PCYOX1L, PDCD4, PDE6G, PDGFA, PDGFD, PDGFRB, PDGFRL, PDIA4, PDLIM1, PDLIM3, PEAR1, PFAS, PFKFB2, PFKP, PGBD5, PGLYRP1, PHIP, PHLDB1, PHLDB2, PHOSPHO1, PHRF1, PID1, PIF1, PIGZ, PIK3R5, PIP5K1B, PIPOX, PITPNM2, PIWIL4, PJA1, PKD1L1, PKP3, PLA2G7, PLAC1, PLAG1, PLAUR, PLCB2, PLCE1, PLCXD2, PLD1, PLD4, PLEKHG4B, PLEKHO2, PLK3, PLP2, PLPP2, PLXNA2, PLXNB1, PLXNB2, PLXND1, PMP22, PNP, PNPLA8, POC5, POP5, POT1, POU4F1, PPARG, PPM1H, PPP1R13B, PPP1R36, PPP2R5B, PPP4R1, PRAM1, PRCD, PRCP, PRICKLE1, PRKACA, PRKCA, PRKD1, PROS1, PROX1, PRSS16, PRTFDC1, PSD3, PSEN1, PSMC1, PSMD7, PSTPIP2, PTAFR, PTDSS2, PTGER4, PTGFR, PTGS1, PTK2, PTP4A1, PTPRC, PTPRQ, PTPRS, PTPRU, PTX3, PVR, PXDC1, PXDNL, PYGB, PYGL, PYHIN1, QARS1, QPCT, RAB11FIP1, RAB15, RAB20, RAB27B, RAB31, RAB37, RAB39B, RAB3IL1, RACK1, RAP1B, RASAL2, RASGRP2, RASGRP4, RASL11A, RASSF4, RBM38, RBM6, RBP1, RCAN2, RCAN3, RCN3, RDH11, RDH13, REEP2, RGL1, RGS16, RGS18, RHBDD2, RHOB, RHOBTB1, RILP, RIMKLA, RIMS2, RIN3, RIPOR2, RNASE1, RNASE4, RNASE6, RND2, RND3, RNF103, RNF133, RNF139, RNF145, RNF166, RNF208, RNF217, RNFT1, RNPC3, ROBO3, RORC, RPL13A, RPL14, RPL18, RPL5, RPL6, RPLP2, RPS15, RPS19, RPS2, RPS3, RPS5, RPS9, RPSA, RRAD, RRP12, RTBDN, RTN2, RUBCNL, RUNDC3B, RUNX1T1, RYR1, S100A11, S100A12, S100A8, S100A9, S1PR2, SACK1H, SAMHD1, SASH1, SAT1, SAXO2, SBNO2, SCAI, SCARF1, SCIMP, SCIN, SCN1B, SCN2A, SCN8A, SCN9A, SCRN1, SCUBE1, SDC3, SDC4, SDSL, SEC24D, SEL1L3, SELENBP1, SELL, SEMA3D, SEMA6C, SEPHS2, SEPTIN5, SERPINA1, SERPINB8, SERPINE2, SERPINF1, SERPINF2, SERPING1, SERTAD3, SESN1, SESN2, SESN3, SEZ6L2, SF3B5, SFI1, SGCB, SH2D4A, SH3PXD2B, SHC1, SHC4, SIAH2, SIGLEC1, SIGLEC10, SIGLEC11, SIGLEC12, SIGLEC14, SIGLEC7, SIGLEC9, SIRPB2, SIX2, SLA, SLAIN1, SLC10A7, SLC11A1, SLC12A5, SLC12A7, SLC13A3, SLC16A10, SLC16A11, SLC16A14, SLC16A8, SLC17A8, SLC19A1, SLC1A3, SLC22A17, SLC22A23, SLC22A31, SLC24A4, SLC25A29, SLC25A41, SLC2A3, SLC35B1, SLC35B2, SLC35F1, SLC3A2, SLC43A2, SLC43A3, SLC44A1, SLC4A1, SLC4A4, SLC50A1, SLC5A6, SLC7A11, SLC7A5, SLC7A8, SLC9A9, SLCO1A2, SLCO2B1, SLCO4A1, SLFN5, SLIT1, SLITRK5, SLX1B, SMARCA1, SMARCD3, SMIM10, SMOX, SNX33, SNX6, SOBP, SOCS6, SOHLH2, SORBS2, SORCS1, SORL1, SORT1, SOWAHB, SOX4, SPAG6, SPATA6L, SPECC1, SPIC, SPICE1, SPINK5, SPIRE1, SPOCK2, SPON2, SPP1, SPRED1, SPRY2, SPRY4, SPTA1, SPTB, SPTLC2, SPTLC3, SPTSSA, SPX, SQLE, SRGAP1, SRGN, SRP54, SRPK3, SRSF12, SRSF7, SSBP4, SSX1, ST13, ST6GALNAC2, ST8SIA1, STAB1, STAC3, STARD13, STARD9, STAT4, STC2, STEAP1B, STEAP4, STMN3, STRA6, STRBP, STRC, STS, STX11, STXBP1, SUCLG2, SUCNR1, SULT1A2, SULT1A4, SULT1C2, SV2A, SV2B, SWAP70, SYCP3, SYNM, SYT11, SYT13, TACC1, TAGAP, TANC2, TAS1R1, TATDN3, TBC1D32, TBC1D4, TBC1D8, TBCEL, TBX15, TCEA2, TCEA3, TCEAL2, TCEAL9, TCF7, TCF7L1, TCTN2, TDRP, TEC, TENM1, TERF2IP, TES, TESC, TESMIN, TEX14, TGFB1, TGFBI, TGFBR3, TGIF1, TGM2, THBD, THBS4, THG1L, THRB, THSD1, TIFA, TIMP1, TIPARP, TIPE2, TJP3, TKT, TLCD3A, TLCD5, TLL2, TLN2, TLNRD1, TLR1, TLR2, TLR3, TLR4, TLR7, TLR8, TM6SF1, TMC4, TMCC2, TMEM121B, TMEM123, TMEM163, TMEM17, TMEM170A, TMEM176A, TMEM176B, TMEM184A, TMEM200A, TMEM229B, TMEM26, TMEM37, TMEM47, TMEM50B, TMEM71, TMEM98, TMIGD3, TMPRSS11E, TMPRSS15, TMSB10, TMSB4X, TMT1B, TNFAIP2, TNFRSF13C, TNFRSF19, TNFRSF1B, TNFRSF8, TNFSF13B, TNFSF15, TNIK, TNIP3, TNN, TNNT3, TNS3, TNXB, TOMM20, TOP3B, TOR4A, TP53I3, TP73, TPTE2, TRABD2A, TRAM2, TRAPPC4, TRDMT1, TREM1, TRIB3, TRIM13, TRIM36, TRIM47, TRIM9, TRMT2A, TRO, TRPM6, TRPS1, TRPV4, TSC22D3, TSEN2, TSHR, TSPAN11, TSPAN12, TSPAN14, TSPAN15, TSPAN7, TTC13, TTC21A, TTC23, TTC39A, TTN, TUBA1A, TUBB2A, TUBB2B, TUBB4A, TWSG1, TXK, TYMP, UBC, UBD, UBE2O, UBL3, UBR7, UCHL1, UGT2B15, ULBP1, UNC5B, UNKL, UQCRH, USO1, USP18, USP44, USP45, UST, UTP20, UVSSA, VASH1, VASH2, VASP, VCAM1, VCAN, VCX, VEGFA, VLDLR, VMO1, VMP1, VNN2, VPREB3, VPS51, VSIG10L, VSIG4, VWA5A, WARS1, WDR19, WDR20, WDR31, WDR44, WDR72, WDR81, WDR90, WFDC2, WHRN, WIPI1, WNK2, WNK3, WNT1, WNT16, WNT5A, WWC2, WWOX, YBX3, YOD1, YPEL1, YPEL4, ZBED6, ZBTB10, ZBTB16, ZBTB26, ZBTB32, ZBTB46, ZBTB7C, ZC3HAV1L, ZCCHC24, ZDHHC15, ZDHHC2, ZDHHC23, ZEB2, ZFHX4, ZFP36, ZFYVE28, ZNF165, ZNF222, ZNF233, ZNF239, ZNF267, ZNF385A, ZNF391, ZNF410, ZNF423, ZNF430, ZNF451, ZNF469, ZNF471, ZNF503, ZNF516, ZNF544, ZNF577, ZNF581, ZNF618, ZNF621, ZNF626, ZNF677, ZNF74, ZNF780A, ZNF80, ZNF823, ZNF84, ZNF880, ZP1, ZPBP2
